Gene lists read by software from the paper's tables and supplementary files (Rummagene). Names were converted to human gene symbols, whatever the organism studied; row order is not kept.

Genes (171): ABCA13, ABCB9, ACCS, ACOT7, ACSM2A, AK4, AKR1B10, ARF5, ARL2, ARMS2, ATP5MF-PTCD1, ATXN2, BCL2L2, BLTP2, BNIP3, C15orf40, C5orf63, CBR3, CDC25C, CEP89, CHCHD10, CHPT1, CISD2, CISD3, CMC2, CMC4, COA1, COA3, COA4, COA5, COA6, COA7, COA8, COQ8A, COX14, COX19, COX20, DHCR24, DMPK, DNA2, DUS2, ECI1, ECI2, EMC2, FBXL4, FDX2, FKBP10, FUNDC1, GATB, GATC, GOLPH3, GSTO1, HINT1, HMBS, HOGA1, HTATIP2, IBA57, IFI27, LAMC1, LYRM9, MALSU1, MARCHF5, MCRIP2, MCU, MCUB, MCUR1, METAP1D, METTL15, METTL17, METTL5, MFF, MGARP, MGME1, MICOS10, MICU1, MICU2, MIEF1, MIMS1, MIMS2, MPC1, MPC1L, MPC2, MPV17L, MPV17L2, MRPL57, MSRB3, MTARC1, MTARC2, MTFP1, MTFR1L, MTG2, MYG1, NADK2, NBR1, NCEH1, NDUFAF5, NDUFAF6, NDUFAF7, NDUFAF8, NOA1, NUCB2, OBSCN, OSBPL1A, OXLD1, PABPC5, PACSIN2, PAM16, PDF, PET100, PET117, PI4KA, PICK1, PIF1, PKLR, PLGRKT, PPWD1, PRELID2, PRORP, PRXL2A, PTCD1, PTPN4, PYCR2, PYURF, RBFA, RCN2, RDH11, RECQL4, RMDN1, RMDN3, RPS18, SEPTIN4, SETD9, SIRT4, SLC16A7, SLC25A41, SLC25A47, SLC25A48, SLC25A51, SLC25A53, SLIRP, SMDT1, SNAP29, SPATA19, STOM, STOML1, STX17, SUGCT, TAMM41, TARS1, TCAIM, TCHP, TEFM, TIMCC, TIMM10B, TIMM21, TIMMDC1, TKT, TMBIM4, TMEM205, TRMT10C, TRMT61B, TSTD3P, TUBB3, TXNDC12, TYSND1, UQCC1, UQCC2, UQCR11, VWA8, WDR81, YBEY
Column: 439_2016_1736_MOESM4_ESM.xlsx-Sheet1-Genes_in_Mitocarta2_Not_Appearing_in_Original_Analysis
Caption: Supplementary material 4 (XLSX 157 kb)

Genes (26): ABCB9, ACSM2A, ARF5, ARMS2, ATXN2, CBR3, COX19, ECI2, FUNDC1, HTATIP2, LAMC1, LYRM9, METAP1D, METTL15, MPV17L2, MSRB3, NCEH1, NDUFAF6, NUCB2, OSBPL1A, PABPC5, SLC25A48, STX17, TKT, VWA8, WDR81
Column: 439_2016_1736_MOESM4_ESM.xlsx-Sheet1-New_GWAS_Associations_from_Mitocarta2_0; 439_2016_1736_MOESM10_ESM.xlsx-Sheet1-New_GWAS_Associations_from_Mitocarta2_0
Caption: Supplementary material 4 (XLSX 157 kb)

Genes (10): ALDH1A2, ALDH2, ALDH7A1, ATP6V1A, CPS1, DLST, MTHFD1L, RAD23B, SUCLA2, TFRC
Column: 439_2016_1736_MOESM9_ESM.xlsx-Metabolic_group-DLST_rs732765-G
Caption: Supplementary material 9 (XLSX 136 kb)

Genes (76): ACAD10, ACTA2, ACTC1, ACTN1, ADO, AFG1L, ALB, ALDH1A2, ALDH2, ALDH7A1, ANK2, APCDD1, AS3MT, ATM, ATP6V1A, BAK1, BCL2, BCL2L11, BMF, C2, CASP8, CATSPER3, CDH13, CFL1, COMTD1, COX11, COX18, CPS1, CYCS, DCLK1, DDX1, DEFB112, DLST, DMAC2, DPF1, ECHDC1, EEFSEC, EMID1, ERBB4, FADS2, FBN1, FDFT1, FHIT, GALC, GSDMC, HAO1, HSD17B12, INSIG1, KIF1B, KRT5, KRT8, MCL1, MIPEP, MMADHC, MRPS30, MSRA, MTHFD1L, PDLIM5, PLA2G6, PMAIP1, POLD3, PRPH, PYGL, RAD23B, RSPH3, SLC25A28, SLC25A44, SQOR, STK35, SUCLA2, TERT, TFRC, TIGAR, TSEN2, WHR1, XBP1
Column: 439_2016_1736_MOESM9_ESM.xlsx-eQTL_Data_Lists_-_Cancer-Intrinsic_Apoptosis_Cluster
Caption: Supplementary material 9 (XLSX 136 kb)

Genes (572): ABAT, ABCA8, ABCB10, ABCC12, ABCF2, ACAD10, ACAD11, ACAD8, ACAD9, ACADL, ACADM, ACADS, ACO1, ACSL6, ACSM1, ACSM5, ACSS1, ACSS3, ACTA2, ACTC1, ACTN1, ACTN4, ACY3, ACYP2, ADCK1, ADHFE1, ADK, ADO, AFG1L, AGA, AGR2, AGXT, AGXT2, AK3, AKAP10, AKR1D1, ALB, ALDH16A1, ALDH18A1, ALDH1A2, ALDH1L1, ALDH2, ALDH3A1, ALDH7A1, ALDOB, ALG3, ALLC, AMPD1, ANK1, ANK2, ANKRD60, ANPEP, ANXA1, ANXA11, ANXA3, ANXA4, ANXA5, AP2M1, AP3D1, AP3S2, APCDD1, APOA1, APOE, APOH, ARG1, ARHGAP1, ARHGAP18, ARL8B, ARMC1, ARPC2, AS3MT, ASAH1, ASAH2, ASCL4, ATG16L1, ATG5, ATM, ATP10D, ATP1A2, ATP1B1, ATP2A2, ATP2B2, ATP5PO, ATP6V1A, ATP6V1B2, ATP6V1H, AUH, BAD, BAK1, BCAT1, BCKDHB, BCL2, BCL2L11, BHMT, BIN1, BLTP1, BMF, BMS1, BORCS5, BTBD16, C10orf67, C12orf43, C1QBP, C2, CACNA2D1, CALU, CASP8, CATSPER3, CBS, CCNH, CCNL1, CCT2, CCT3, CCT5, CD28, CDH13, CDK1, CDK5RAP3, CEP350, CFL1, CHAC1, CHCHD7, CIMIP5, CISD1, CLIC4, CLYBL, COBLL1, COG6, COMT, COMTD1, COX10, COX11, COX15, COX18, COX4I1, COX7C, CPQ, CPS1, CPT1A, CPT1B, CPT2, CRAT, CRYAA, CS, CTH, CTNNB1, CTSZ, CYB5B, CYB5R2, CYCS, CYP24A1, CYP4B1, DACT2, DAD1, DBI, DCDC2, DCLK1, DCN, DCP1A, DDAH1, DDX1, DDX6, DEFB112, DHRS7B, DIPK1A, DLD, DLST, DMAC2, DMGDH, DNAJC15, DNAJC21, DNAJC27, DNM2, DNM3, DOCK8, DOK6, DPF1, DPYD, DSTN, DUT, ECHDC1, ECHDC3, EEFSEC, EFHD1, EHD3, EHHADH, ELK3, EMID1, ENPP1, EPHX2, ERBB4, ERCC4, ERP44, ETFA, ETFDH, EVI5L, F2R, FADS2, FAM110B, FAM117B, FAM162A, FAM185A, FARS2, FASTKD2, FBN1, FBP1, FBXO31, FBXO47, FDFT1, FEV, FGB, FGG, FHIT, FITM2, FTH1, FTMT, GALC, GAS7, GATM, GCDH, GDA, GDAP1, GLCCI1, GLRX3, GLRX5, GLS2, GLYAT, GM2A, GNA12, GOT1, GOT2, GPAM, GPD1L, GPX1, GPX4, GSC2, GSDMC, HADH, HAO1, HAO2, HCCS, HDAC5, HIF3A, HK1, HK2, HPD, HS3ST2, HSD17B12, HSP90B1, HUS1B, ICOSLG, IDE, IFT74, IGF1, IGFBP3, IHH, IL24, IL38, IMMP2L, INSIG1, IREB2, ISL1, IVD, KIF1B, KIF25, KMO, KRT5, KRT8, KYAT1, KYAT3, LACTB, LCP1, LDHA, LDHC, LGALS1, LGALS3, LGI3, LIN28B, LMAN2, LMNB1, LSM1, LYPLAL1, LYRM4, MAMSTR, MAOA, MAP4, MAT2B, MBP, MC4R, MCC, MCL1, ME2, ME3, METTL8, MFN2, MGLL, MGST1, MGST3, MICU2, MIMS1, MIPEP, MIX23, MLH3, MMAB, MMACHC, MMADHC, MMUT, MOBP, MPC2, MROH8, MRPL10, MRPL14, MRPL23, MRPL33, MRPS22, MRPS24, MRPS30, MRPS6, MSRA, MSRB2, MTARC1, MTARC2, MTCH2, MTERF1, MTG1, MTHFD1, MTHFD1L, MTHFD2L, MTIF3, MTRFR, MTX1, MYBPC1, MYBPC3, MYH3, MYH6, MYH7, MYH9, MYL12B, MYL2, NDUFA10, NDUFA8, NDUFAF1, NDUFAF6, NDUFB6, NEURL1, NIPSNAP3A, NIPSNAP3B, NME2, NNMT, NOA1, NPEPPS, NPLOC4, NR1I3, NSUN3, NT5C2, NT5DC3, NTHL1, NUBP2, NUBPL, NUDT19, NUDT7, NUP98, NUSAP1, ODAD2, OPA3, OPLAH, OSBPL10, PAK5, PARK7, PC, PCBD2, PCCA, PCCB, PDCD6IP, PDIA4, PDK1, PDLIM5, PDZK1, PECR, PGM1, PGS1, PHGDH, PIGY, PIK3C3, PISD, PITRM1, PLA2G2E, PLA2G4A, PLA2G6, PLBD1, PLGRKT, PLN, PMAIP1, PMPCA, PNKD, PNPO, POC1B, POLD3, POLG, PPA2, PPARG, PPIF, PPM1K, PRDX5, PRELID3B, PRKCH, PROCR, PRODH, PRPH, PRSS35, PRUNE1, PRXL2A, PSAP, PSMA5, PTCD3, PUM3, PVALB, PXMP4, PYGB, PYGL, PYGM, PYROXD2, QSOX1, QSOX2, RAB10, RAB14, RAB32, RAB3D, RAB4B, RAB5B, RAB8B, RAD23B, RAD50, RAF1, RAI14, RAP1A, RAP1B, RBP4, RCN1, REEP5, RFK, RGS11, RHOB, RHOT1, RIDA, RMDN2, RNF44, RNGTT, RPL13A, RPL27A, RPL5, RPN2, RPS14, RPUSD4, RSPH14, RSPH3, RSRP1, RTN4, SAMM50, SCO1, SDHAF3, SDHAF4, SERPINA12, SETD9, SGPP1, SH2B3, SLC10A7, SLC16A11, SLC22A4, SLC24A4, SLC24A5, SLC25A1, SLC25A10, SLC25A12, SLC25A13, SLC25A2, SLC25A26, SLC25A28, SLC25A36, SLC25A43, SLC25A44, SLC25A45, SLC25A46, SLC27A1, SLC27A2, SLC35D4, SLC4A1, SLC8A1, SLCO2A1, SLMAP, SMC2, SNCA, SNPH, SNX19, SNX7, SOD1, SOD2, SOX4, SPRYD4, SPTBN1, SPTLC1, SQOR, STAR, STARD7, STIP1, STK35, STMN2, SUCLA2, SUCLG1, SUCLG2, SUGCT, SUPV3L1, SYN3, SYNJ2BP, TAMM41, TAT, TEAD1, TERT, TEX47, TF, TFAM, TFRC, THEM4, TIGAR, TIMM10B, TIMM23, TIMMDC1, TMED10, TMED9, TMEM160, TMTC1, TNNI2, TNNT2, TOMM20, TOMM40, TOMM7, TOP1, TRAF6, TRAP1, TRIAP1, TRIB1, TRUB2, TSEN2, TSEN34, TSHZ3, TTC29, TTC3, TUBB1, TUSC3, TXK, TXNRD2, TYK2, TYMP, UBE2L3, UBL4B, UCHL1, UQCC1, USP12, UTP20, VAMP1, VARS2, VEGFA, VWA8, WDHD1, WHR1, WSCD2, XBP1, XPR1, YWHAG, YWHAZ, ZFHX3, ZFPM2
Column: 439_2016_1736_MOESM5_ESM.xlsx-All_Mitonuclear_Associations-Gene; 439_2016_1736_MOESM5_ESM.xlsx-All_Mitonuclear_Associations-Overlapping_Gene
Caption: Supplementary material 5 (XLSX 726 kb)

Genes (501): ABAT, ABCA8, ABCC12, ABCF2, ACAD10, ACAD11, ACAD8, ACAD9, ACADL, ACADM, ACADS, ACO1, ACSM1, ACSS1, ACSS3, ACTC1, ACTN1, ACTN4, ACY3, ACYP2, ADCK1, ADHFE1, ADK, AFG1L, AGA, AGR2, AGXT, AGXT2, AK3, AKAP10, AKR1D1, ALDH16A1, ALDH18A1, ALDH1A2, ALDH1L1, ALDH2, ALDH3A1, ALDH7A1, ALLC, ALX3, AMZ1, ANK1, ANK2, ANKRD60, ANPEP, ANXA1, ANXA11, ANXA3, ANXA5, AP3S2, APCDD1, APOA1, APOE, APOH, ARG1, ARHGAP1, ARHGAP18, ARL8B, ARMC1, ARPC2, AS3MT, ASAH1, ASAH2, ATG16L1, ATG5, ATM, ATP10D, ATP1A2, ATP1B1, ATP2A2, ATP2B2, ATP5PO, ATP6V1H, AUH, BAD, BAK1, BCAT1, BCKDHB, BCL2, BCL2L11, BHMT, BICC1, BIN1, BMF, BMS1, BORCS5, BTG1, C10orf67, C1QBP, C2, CACNA2D1, CASP8, CBS, CCNL1, CD226, CD28, CD8B, CDH13, CDK1, CDK5RAP3, CEP152, CLIC4, CLYBL, COBLL1, COG6, COMT, COPB2, COX10, COX11, COX4I1, CPQ, CPS1, CPSF2, CPT1A, CPT1B, CPT2, CRAT, CRYAA, CTH, CTNNB1, CTSZ, CXCL2, CYB5R2, CYCS, CYP24A1, CYP4B1, DACT2, DAD1, DBI, DCDC2, DCLK1, DCN, DCP1A, DDAH1, DDX1, DDX6, DIPK1A, DLD, DLST, DMAC2, DNAJB8, DNAJC15, DNAJC21, DNM2, DNM3, DOCK8, DOK6, DPF1, DPYD, DSTN, DUT, ECHDC3, EEFSEC, EHD3, EHHADH, ELK3, ENPP1, EPSTI1, ERBB4, ERCC4, ERP44, ETFA, ETFDH, EVI5L, F2R, FADS1, FADS2, FADS3, FAM110B, FAM117B, FAM185A, FARS2, FASTKD2, FBN1, FBXO47, FDFT1, FEN1, FGB, FGG, FHIT, FLRT2, FTH1, GALC, GALR1, GAS7, GATM, GCDH, GDA, GDAP1, GLRX5, GLS2, GLYAT, GLYATL3, GNA12, GOT1, GOT2, GPAM, GPD1L, GRB14, GSDMC, HADH, HAO1, HAO2, HCCS, HDAC5, HIF3A, HK1, HK2, HMX3, HPD, HS3ST2, HSD17B12, HSP90B1, HTR5A, ICOSLG, IDE, IFT74, IGF1, IGFBP3, IHH, IL1RN, IL2, IL38, IMMP2L, INSIG1, IREB2, ISL1, IVD, KIF11, KIF1B, KLF6, KMO, KRT5, KYAT1, LACTB, LAMB1, LCP1, LDHC, LIN28B, LIN7A, LMNB1, LRRK1, LTA4H, LYPLAL1, LYRM4, MAMSTR, MAOA, MAP4, MARK1, MARVELD3, MAT2B, MBP, MC4R, MCCC1, ME2, ME3, METTL8, MFN2, MGLL, MGST1, MGST3, MICU2, MIMS1, MIPEP, MMAB, MMACHC, MMADHC, MMRN1, MMUT, MOBP, MPHOSPH6, MROH8, MRPL14, MRPL33, MRPS22, MRPS24, MRPS30, MRPS6, MSRA, MSRB2, MTARC1, MTARC2, MTCH2, MTERF1, MTG1, MTHFD1, MTHFD1L, MTHFD2L, MVK, MYBPC1, MYBPC3, MYH6, MYH9, MYL2, NDUFA8, NDUFAF6, NEURL1, NFAT5, NFIL3, NIPSNAP3A, NIPSNAP3B, NKX2-3, NME2, NNMT, NPEPPS, NR1I3, NSUN3, NT5C2, NT5DC3, NTHL1, NUBP2, NUBPL, NUDT19, NUDT7, NUP98, ODAD2, OPA3, OPLAH, OSBPL10, OVCH2, PAK5, PARK7, PC, PCBD2, PCCB, PDCD6IP, PDIA4, PDK1, PDLIM5, PDZK1, PECR, PGM1, PGS1, PHGDH, PIGY, PIK3C3, PISD, PITRM1, PITX1, PLA2G4A, PLA2G6, PLAG1, PLBD1, PLGRKT, PLN, PLPPR5, PMAIP1, POLD3, POLG, PPA2, PPARG, PPIF, PPM1K, PRDX5, PRKCH, PROCR, PRODH, PRPH, PSAP, PTCD3, PUM3, PVALB, PXMP4, PYGB, PYGL, PYROXD2, QSOX2, RAB10, RAB14, RAB32, RAB8B, RAD23B, RAD50, RAF1, RAI14, RAP1A, RBP4, RCL1, REEP5, RFK, RHOB, RHOT1, RIDA, RMDN2, RNF44, RNGTT, RPL27A, RPL5, RPN2, RPS14, RPUSD4, RSPH14, RSRP1, RTN4, SAMM50, SCO1, SDHAF4, SDR16C5, SEMA6D, SERPINA1, SERPINA12, SETD9, SGPP1, SH2B3, SLC10A7, SLC12A1, SLC22A4, SLC24A4, SLC24A5, SLC25A1, SLC25A10, SLC25A12, SLC25A13, SLC25A2, SLC25A28, SLC25A36, SLC25A43, SLC25A44, SLC25A45, SLC25A46, SLC26A3, SLC27A1, SLC27A2, SLC4A1, SLC8A1, SLCO2A1, SLMAP, SMC2, SNCA, SNPH, SNX19, SNX7, SOD1, SOD2, SOX4, SPTBN1, SQOR, STAR, STARD7, STIP1, STMN2, SUCLA2, SUCLG1, SUCLG2, SUPT20H, SYN3, SYNJ2BP, TAMM41, TAT, TCERG1L, TEAD1, TERT, TF, TFAM, TFRC, TGFB2, TGM3, THEM4, TIGAR, TIMMDC1, TMED10, TMED9, TMEM160, TMEM258, TMTC1, TNFRSF9, TNNT2, TOMM20, TOMM40, TOP1, TREH, TRIAP1, TRIB1, TSEN2, TSHZ3, TSLP, TTC29, TUSC3, TXNRD2, TYK2, UBE2L3, UCHL1, UQCC1, USP12, USP25, USP6NL, UTP20, VAMP1, VEGFA, VWA8, WDHD1, WSCD2, WT1, XBP1, XPR1, YDJC, YWHAG, YWHAZ, ZFHX3, ZNF365, ZNF804B
Column: 439_2016_1736_MOESM5_ESM.xlsx-All_Mitonuclear_Associations-Reported_Gene_s
Caption: Supplementary material 5 (XLSX 726 kb)

Genes (361): ABCC12, ABCF2, ACAD10, ACAD9, ACADS, ACO1, ACSL6, ACSM1, ACSM5, ACSS3, ACTA2, ACTC1, ACTN1, ACTN4, ACYP2, ADO, AFG1L, AGR2, AK3, AKR1D1, ALB, ALDH16A1, ALDH1A2, ALDH2, ALDH3A1, ALDH7A1, ALG3, AMPD1, ANK1, ANK2, ANXA1, ANXA11, ANXA3, ANXA5, AP2M1, AP3D1, AP3S2, APCDD1, APOA1, APOE, ARG1, ARHGAP1, ARL8B, ARPC2, AS3MT, ASAH1, ASAH2, ATG16L1, ATG5, ATM, ATP1B1, ATP2B2, ATP6V1A, ATP6V1B2, ATP6V1H, AUH, BAD, BAK1, BCL2, BCL2L11, BIN1, BLTP1, BMF, BMS1, BORCS5, BTBD16, C10orf67, C12orf43, C1QBP, C2, CACNA2D1, CASP8, CATSPER3, CCNH, CCNL1, CCT3, CD28, CDH13, CDK5RAP3, CEP350, CFL1, CISD1, CLYBL, COBLL1, COG6, COMTD1, COX10, COX11, COX15, COX18, COX7C, CPS1, CPT1B, CRYAA, CTH, CTNNB1, CTSZ, CYB5B, CYCS, CYP24A1, CYP4B1, DCDC2, DCLK1, DCN, DDAH1, DDX1, DDX6, DEFB112, DIPK1A, DLD, DLST, DMAC2, DNM2, DNM3, DOK6, DPF1, DPYD, DSTN, ECHDC1, ECHDC3, EEFSEC, EHHADH, EMID1, EPHX2, ERBB4, ERCC4, ERP44, EVI5L, FADS2, FAM110B, FARS2, FASTKD2, FBN1, FBXO31, FDFT1, FGB, FGG, FHIT, FITM2, FTMT, GALC, GAS7, GATM, GDA, GLCCI1, GLRX3, GLRX5, GM2A, GNA12, GOT1, GOT2, GPX1, GPX4, GSDMC, HADH, HAO1, HDAC5, HK1, HS3ST2, HSD17B12, HSP90B1, ICOSLG, IDE, IFT74, IGF1, IGFBP3, IL24, IMMP2L, INSIG1, IREB2, ISL1, IVD, KIF1B, KRT5, KRT8, LCP1, LDHC, LGI3, LMAN2, LMNB1, LSM1, LYPLAL1, LYRM4, MAMSTR, MAT2B, MBP, MC4R, MCC, MCL1, METTL8, MGLL, MIMS1, MIPEP, MLH3, MMAB, MMADHC, MOBP, MPC2, MROH8, MRPL10, MRPL14, MRPL23, MRPS22, MRPS30, MRPS6, MSRA, MTG1, MTHFD1L, MTHFD2L, MTRFR, MYBPC1, MYH3, MYH9, MYL12B, MYL2, NDUFAF1, NEURL1, NOA1, NPEPPS, NT5C2, NT5DC3, NUBPL, NUDT19, NUSAP1, OPA3, OSBPL10, PARK7, PC, PCBD2, PCCA, PDCD6IP, PDK1, PDLIM5, PDZK1, PGM1, PIGY, PIK3C3, PISD, PITRM1, PLA2G2E, PLA2G4A, PLA2G6, PLN, PMAIP1, PMPCA, PNKD, PNPO, POLD3, PPM1K, PRDX5, PRELID3B, PRKCH, PROCR, PRPH, PRSS35, PRUNE1, PRXL2A, PSAP, PSMA5, PUM3, PVALB, PYGL, PYGM, QSOX1, RAB32, RAB4B, RAB5B, RAB8B, RAD23B, RAD50, RAF1, RAP1A, RAP1B, RCN1, REEP5, RFK, RHOB, RIDA, RPL27A, RPL5, RPN2, RPUSD4, RSPH14, RSPH3, RTN4, SAMM50, SCO1, SDHAF4, SERPINA12, SH2B3, SLC16A11, SLC22A4, SLC24A4, SLC25A10, SLC25A12, SLC25A13, SLC25A26, SLC25A28, SLC25A36, SLC25A43, SLC25A44, SLC25A46, SLC35D4, SLC8A1, SLCO2A1, SMC2, SNCA, SNX19, SNX7, SOD1, SOD2, SOX4, SPTBN1, SPTLC1, SQOR, STAR, STIP1, STK35, STMN2, SUCLA2, SUCLG1, SUCLG2, SUGCT, SYN3, TAT, TERT, TEX47, TFAM, TFRC, TIGAR, TIMMDC1, TMED10, TMTC1, TNNI2, TOMM20, TOMM40, TRAF6, TRIAP1, TRIB1, TSEN2, TSHZ3, TTC29, TUSC3, TXK, TXNRD2, TYK2, UBE2L3, UQCC1, USP12, UTP20, VARS2, VEGFA, VWA8, WHR1, WSCD2, XBP1, XPR1, YWHAG, YWHAZ, ZFHX3, ZFPM2
Column: 439_2016_1736_MOESM5_ESM.xlsx-Disease_Only_Associations-Gene; 439_2016_1736_MOESM5_ESM.xlsx-Disease_Only_Associations-Overlapping_Gene
Caption: Supplementary material 5 (XLSX 726 kb)

Genes (255): ABCC12, ABCF2, ACAD10, ACAD9, ACO1, ACSM1, ACTC1, ACTN1, ACYP2, AKR1D1, ALDH16A1, ALDH1A2, ALDH2, ALDH3A1, ALDH7A1, ANK1, ANK2, ANXA1, ANXA11, ANXA3, ANXA5, AP3S2, APOA1, APOE, ARG1, ARHGAP1, ARL8B, AS3MT, ASAH1, ATG16L1, ATG5, ATM, ATP1B1, ATP2B2, ATP6V1H, AUH, BAK1, BCL2, BCL2L11, BICC1, BIN1, BMS1, BORCS5, BTG1, C10orf67, C1QBP, C2, CACNA2D1, CASP8, CD28, CD8B, CDH13, CEP152, CLYBL, COG6, COPB2, COX11, CPS1, CPT1B, CRYAA, CTNNB1, CXCL2, CYCS, CYP24A1, CYP4B1, DCDC2, DCLK1, DCN, DDAH1, DDX1, DDX6, DIPK1A, DLD, DLST, DNM2, DNM3, DOK6, DPF1, ECHDC3, ERBB4, ERCC4, ERP44, EVI5L, FADS2, FAM110B, FARS2, FASTKD2, FBN1, FDFT1, FGB, FGG, FHIT, GALC, GAS7, GDA, GLRX5, GNA12, GRB14, GSDMC, HADH, HAO1, HDAC5, HK1, HMX3, HSD17B12, HSP90B1, ICOSLG, IDE, IFT74, IGFBP3, IL2, INSIG1, ISL1, KIF11, KIF1B, KLF6, KRT5, LAMB1, LCP1, LDHC, LIN7A, LMNB1, LYPLAL1, MAMSTR, MARK1, MARVELD3, MAT2B, MBP, MC4R, METTL8, MGLL, MIMS1, MIPEP, MMAB, MMRN1, MOBP, MROH8, MRPL14, MRPS22, MRPS30, MRPS6, MSRA, MTG1, MTHFD1L, MYBPC1, MYH9, MYL2, NFAT5, NFIL3, NKX2-3, NPEPPS, NT5C2, NT5DC3, NUBPL, OPA3, OSBPL10, PARK7, PC, PCBD2, PDCD6IP, PDK1, PDLIM5, PDZK1, PGM1, PIGY, PIK3C3, PITRM1, PLA2G4A, PLA2G6, PLN, PLPPR5, PMAIP1, POLD3, PPM1K, PRDX5, PRKCH, PROCR, PRPH, PSAP, PVALB, PYGL, RAB32, RAB8B, RAD50, RAF1, RAP1A, REEP5, RFK, RHOB, RPL27A, RPL5, RPN2, RPUSD4, RSPH14, RTN4, SAMM50, SCO1, SDHAF4, SH2B3, SLC25A10, SLC25A12, SLC25A13, SLC25A36, SLC25A43, SLC25A44, SLC25A46, SLC26A3, SLC8A1, SLCO2A1, SMC2, SNCA, SNX19, SOD1, SOD2, SOX4, SPTBN1, STAR, STIP1, STMN2, SUCLG1, SUCLG2, SUPT20H, TERT, TFRC, TGFB2, TGM3, TIGAR, TIMMDC1, TMTC1, TNFRSF9, TOMM40, TRIAP1, TRIB1, TSEN2, TSHZ3, TSLP, TUSC3, TXNRD2, TYK2, UBE2L3, USP12, USP25, UTP20, VEGFA, VWA8, WSCD2, WT1, XBP1, XPR1, YDJC, YWHAG, YWHAZ, ZFHX3, ZNF365, ZNF804B
Column: 439_2016_1736_MOESM5_ESM.xlsx-Disease_Only_Associations-Reported_Gene_s
Caption: Supplementary material 5 (XLSX 726 kb)

Genes (96): ACADS, ACO1, ACSL6, ACTN1, ADO, AK3, ALDH1A2, ALDH7A1, ANXA11, ANXA3, ANXA5, ARPC2, ATG16L1, ATG5, ATM, AUH, BAD, BCL2L11, BIN1, BLTP1, BORCS5, C10orf67, C1QBP, C2, CACNA2D1, CASP8, CD28, CDH13, CISD1, CLYBL, COG6, CTH, CTSZ, CYP24A1, DCLK1, DDX1, DDX6, DLD, ERBB4, FADS2, FDFT1, GALC, GNA12, GOT1, GPX1, GPX4, GSDMC, ICOSLG, IL24, IREB2, ISL1, MAMSTR, MLH3, MRPL23, MRPS22, MTG1, MYL12B, NDUFAF1, NUSAP1, PARK7, PDCD6IP, PGM1, PIK3C3, PLA2G2E, PLA2G4A, PMPCA, PNKD, PRDX5, PRKCH, PROCR, PRXL2A, PSAP, RAB4B, RAB5B, RAD23B, RAD50, RHOB, SERPINA12, SH2B3, SLC22A4, SLC25A28, SLC25A43, SLC25A46, SLC8A1, TIMMDC1, TMED10, TNNI2, TRAF6, TRIB1, TXK, TYK2, UBE2L3, UQCC1, USP12, VARS2, XPR1
Column: 439_2016_1736_MOESM6_ESM.xlsx-Disease_Gene_Sets_Connections-Unnamed_1
Caption: Supplementary material 6 (XLSX 54 kb)

Genes (41): ACAD10, ACYP2, ALDH1A2, ALDH2, AP3D1, APCDD1, APOA1, APOE, BIN1, C12orf43, CDH13, DCN, DNM2, ERBB4, FBN1, FGG, GALC, HSP90B1, LYRM4, MGLL, MRPS6, MSRA, MTHFD1L, MYL2, NT5C2, NT5DC3, OSBPL10, PARK7, PITRM1, RAF1, RPUSD4, SH2B3, SLC25A44, SOX4, STAR, SUCLG1, TMTC1, TOMM40, TTC29, UTP20, ZFHX3
Column: 439_2016_1736_MOESM6_ESM.xlsx-Disease_Gene_Sets_Connections-CARDIOVASCULAR_DISEASE
Caption: Supplementary material 6 (XLSX 54 kb)

Genes (75): ACAD10, ACTA2, ACTC1, ACTN1, ADO, AFG1L, ALB, ALDH1A2, ALDH2, ALDH7A1, ANK2, APCDD1, AS3MT, ATM, ATP6V1A, BAK1, BCL2, BCL2L11, C2, CASP8, CATSPER3, CDH13, CFL1, COMTD1, COX11, COX18, CPS1, CYCS, DCLK1, DDX1, DEFB112, DLST, DMAC2, DPF1, ECHDC1, EEFSEC, EMID1, ERBB4, FADS2, FBN1, FDFT1, FHIT, GALC, GSDMC, HAO1, HSD17B12, INSIG1, KIF1B, KRT5, KRT8, MCL1, MIPEP, MMADHC, MRPS30, MSRA, MTHFD1L, PDLIM5, PLA2G6, PMAIP1, POLD3, PRPH, PYGL, RAD23B, RSPH3, SLC25A28, SLC25A44, SQOR, STK35, SUCLA2, TERT, TFRC, TIGAR, TSEN2, WHR1, XBP1
Column: 439_2016_1736_MOESM6_ESM.xlsx-Disease_Gene_Sets_Connections-CANCER
Caption: Supplementary material 6 (XLSX 54 kb)

Genes (40): AGR2, ANK1, ANXA5, AP3S2, APOA1, APOE, ARG1, ASAH1, AUH, CACNA2D1, CCNL1, CCT3, COBLL1, DCDC2, DCLK1, ERCC4, FARS2, FDFT1, FITM2, HK1, IDE, LCP1, LGI3, LYPLAL1, MC4R, MRPS22, MSRA, PCBD2, PMAIP1, PRKCH, RPL27A, RTN4, SAMM50, SDHAF4, SLC16A11, SLC35D4, SLC8A1, TOMM40, TRIAP1, VEGFA
Column: 439_2016_1736_MOESM6_ESM.xlsx-Disease_Gene_Sets_Connections-METABOLIC_DISEASE
Caption: Supplementary material 6 (XLSX 54 kb)

Genes (70): ABCC12, ALDH1A2, ALDH3A1, ANXA3, APOE, ATP2B2, BIN1, BMS1, BTBD16, C2, CDH13, COX7C, CRYAA, CYCS, CYP24A1, DDAH1, DIPK1A, DPF1, ECHDC3, ERBB4, FDFT1, FHIT, GLRX5, HADH, HS3ST2, IFT74, KIF1B, LDHC, LMNB1, MAMSTR, MAT2B, MBP, MCC, METTL8, MGLL, MIPEP, MMAB, MOBP, MROH8, MRPL10, MSRA, MTHFD1L, NPEPPS, NUBPL, PISD, PITRM1, PROCR, PUM3, RAD23B, RFK, RPL5, RPN2, SLC24A4, SLC25A12, SLC25A36, SLC8A1, SLCO2A1, SNCA, SNX19, SOD1, SOD2, SPTBN1, STMN2, SYN3, TIMMDC1, TOMM40, TYK2, VWA8, WHR1, YWHAG
Column: 439_2016_1736_MOESM6_ESM.xlsx-Disease_Gene_Sets_Connections-NEURODEGENERATIVE_DISEASE
Caption: Supplementary material 6 (XLSX 54 kb)

Genes (76): ACSM1, ACTN4, AKR1D1, ALG3, AMPD1, ANXA1, AP2M1, APOA1, AS3MT, ATP6V1B2, ATP6V1H, CACNA2D1, CATSPER3, CCNH, CCNL1, CDH13, CDK5RAP3, CEP350, CLYBL, CPT1B, DIPK1A, DMAC2, DPYD, DSTN, EHHADH, ERCC4, FAM110B, FBN1, FBXO31, FHIT, GDA, GLRX3, GM2A, IGFBP3, IMMP2L, INSIG1, LSM1, LYPLAL1, MAMSTR, METTL8, MOBP, MPC2, MRPL14, MSRA, MTRFR, NEURL1, NT5C2, NT5DC3, NUBPL, NUDT19, OPA3, PIGY, PITRM1, PLA2G4A, PNPO, PPM1K, PRELID3B, PRSS35, PYGL, QSOX1, RAB8B, RAD23B, RAP1B, REEP5, SERPINA12, SLC25A36, SNX19, SNX7, SPTLC1, STIP1, SUGCT, TFAM, TIGAR, TMTC1, WSCD2, YWHAZ
Column: 439_2016_1736_MOESM6_ESM.xlsx-Disease_Gene_Sets_Connections-PSYCHOLOGICAL_NEUROLOGICAL_DISORDERS
Caption: Supplementary material 6 (XLSX 54 kb)

Genes (19): ANXA1, CDH13, EVI5L, FDFT1, GLRX3, GLRX5, MC4R, MRPS22, MYH3, PC, RAB32, RCN1, SCO1, SLC8A1, TAT, TOMM20, TXNRD2, UBE2L3, VARS2
Column: 439_2016_1736_MOESM6_ESM.xlsx-Disease_Gene_Sets_Connections-INFECTIOUS_DISEASE
Caption: Supplementary material 6 (XLSX 54 kb)

Paper: PMC5214989 (part 2 of 2)
